Paper: PMC5792015
Gene lists read by software from the paper's tables and supplementary files (Rummagene). Names were converted to human gene symbols, whatever the organism studied; row order is not kept.

Column: pone.0191570.s005.xlsx-S1A-Gene_ID
Caption: hits in conditions a and b, comprising the 25 and 30 reproducible overlap-hits, respectively (**S1 Table**)  Hit lists generated using the ProFED online application.These hit lists refer to the exemplary hit profile criteria described in Results and Discussion.(XLSX)  Click here for additional data file
Genes (25): CDK12, CDK2, CDK4, DUSP21, EPHA10, EPHB3, EPHB4, ERBB2, HCK, HK2, JAK3, KCNH8, MAP4K2, MAPK10, MAPK13, MAST2, NME1, PFKL, PHKG1, PKN3, PLK3, PRKCE, SRMS, TSSK4, WHR1

Column: pone.0191570.s005.xlsx-S1B-Gene_ID
Genes (30): BRD4, BUB1B, CDK11B, CDK12, CDK16, CERK, DLG4, DMPK, EPHA2, EPHB2, EPHB3, ETNK2, FCSK, FLT1, ITPKB, KCNH8, MAPK10, MAST2, NEK10, NEK6, NUAK2, PDGFRB, PHKG2, PLK1, PMVK, PNKP, PRKCQ, PTK6, SBK1, SPHK1

Column: pone.0191570.s005.xlsx-S1C-Gene_ID
Genes (52): BCKDK, BRD2, BRDT, CAMK1G, CDC42BPG, CDK10, CDK12, CDK2, CDK4, CDK6, DUSP21, EPHA10, EPHB2, EPHB3, EPHB4, ERBB2, HCK, HK2, JAK3, KCNH8, KSR2, MAP3K7, MAP4K2, MAPK10, MAPK11, MAPK13, MAST2, NADK, NME1, NRBP2, NUP62, PACSIN1, PDIK1L, PFKL, PHKG1, PIK3R2, PKLR, PKN3, PLK3, PRKCD, PRKCE, PRKCQ, RPS6KA4, SRMS, STK11, TK2, TNIK, TNK2, TSSK4, TWF2, WHR1, WNK2

Column: pone.0191570.s005.xlsx-S1D-Gene_ID
Genes (60): AKT1, ALDH18A1, ANKK1, BRD4, BUB1B, CDK10, CDK11B, CDK12, CDK16, CDK9, CERK, COMMD3, CRIM1, DLG4, DMPK, EPHA2, EPHA8, EPHB2, EPHB3, ETNK2, FCSK, FLT1, GUCY2D, HSPB8, IGF1R, ILK, ITPKB, KCNH2, KCNH8, MAP2K6, MAP2K7, MAP3K6, MAPK10, MAST2, NEK10, NEK6, NUAK2, NUP62, PDGFRB, PHKG2, PI4KA, PIK3R2, PIM1, PIM2, PKMYT1, PLK1, PMVK, PNKP, PRAG1, PRKCE, PRKCQ, PTK6, SBK1, SPHK1, STK10, STK11, STYK1, TK2, TNK2, TWF2

Column: pone.0191570.s005.xlsx-S1E-Gene_ID
Genes (13): BRDT, CAMK1G, CDC42BPG, CDK2, CDK6, EPHA10, MAP3K7, NRBP2, PDIK1L, PFKL, PRKCD, RPS6KA4, WNK2

Column: pone.0191570.s005.xlsx-S1F-Gene_ID
Genes (10): BUB1B, CDK11B, DMPK, EPHA8, ETNK2, HSPB8, ILK, PIM2, PLK1, SPHK1

Column: pone.0191570.s005.xlsx-S1G-Gene_ID
Genes (28): BRD2, BRDT, CAMK1G, CDC42BPG, CDK2, CDK4, CDK6, DUSP21, EPHA10, EPHB4, HK2, MAP3K7, MAP4K2, MAPK13, NADK, NRBP2, PDIK1L, PFKL, PHKG1, PKLR, PKN3, PLK3, PRKCD, PRKCE, RPS6KA4, SRMS, TWF2, WNK2

Column: pone.0191570.s005.xlsx-S1H-Gene_ID
Genes (27): ANKK1, BRD4, BUB1B, CDK11B, CDK16, COMMD3, DLG4, DMPK, EPHA8, ETNK2, FLT1, GUCY2D, HSPB8, ILK, ITPKB, NEK10, NEK6, NUAK2, PDGFRB, PHKG2, PIM2, PLK1, PRKCE, PRKCQ, PTK6, SPHK1, TWF2
